Paper: PMC11198269
Gene lists read by software from the paper's tables and supplementary files (Rummagene). Names were converted to human gene symbols, whatever the organism studied; row order is not kept.

Column: mmc1.docx-0-MYBPC3
Genes (18): ABCC9 AGL CALM2 CAV3 COA6 GREM2 HRAS JARID2 KCNJ2 LMNA MYOM1 NEBL OBSCN PPA2 SDHA SURF1 TECRL TRDN

Column: mmc1.docx-0-MYH7
Genes (18): ACTN2 AGPAT2 CALM3 COQ2 CTNNA3 HCN4 JPH2 KCNJ5 KCNJ8 MYH6 NF1 OPA3 PKP2 PPP1CB SGCA TMEM175 TMEM70 TRPM4

Column: mmc1.docx-0-PRKAG2
Genes (18): ANK2 ANKRD1 CAVIN1 COX6B1 DMD HFE KAT6B KCNK17 KLF10 MYLK2 NRAS PERP PRDM16 QRSL1 SGCB TRIM63 TXNRD2 WT1

Column: mmc1.docx-0-TNNI3
Genes (17): ATP5F1E BAG3 CHRM2 DLD DNAJC19 IDH2 KCNQ1 KRAS LMOD2 MYOZ2 PDHA1 PITX2 PSEN1 SLMAP TRIM54 TSFM XK

Column: mmc1.docx-0-TNNT2
Genes (17): AARS2 ATPAF2 CCN4 COL7A1 CRYAB DSC2 ELAC2 ILK LAMA2 LDLR MAP3K8 NEXN PDLIM3 PKP4 PSEN2 SNTA1 ZFHX3

Column: mmc1.docx-0-TPM1
Genes (17): A2ML1 ALMS1 BRAF CTNNB1 DES DSG2 FAH FOXD4 IRX3 LIAS MIB1 NONO PHKA1 PLN PPP1R13L RBM20 SPEG

Column: mmc1.docx-0-CSRP3
Genes (17): AKAP9 ALPK3 BSCL2 DNM1L DSP DTNA FOXRED1 KCNA5 KCNK3 LZTR1 MYBPHL NRAP PMM2 PTPN11 RANGRF RYR2 SPRED1

Column: mmc1.docx-0-MYL2
Genes (17): AKT1 C10orf71 CACNA1C DOLK EMD FHL1 GATA6 KCND2 MAP2K1 MYOT OBSL1 PKD2 RAF1 RASA2 RIT1 SCN5A SYNE1

Column: mmc1.docx-0-MYL3
Genes (16): ANK3 CALR CASZ1 CDH2 EYA4 FGF12 FHL2 GFM1 KCND3 MAP2K2 NKX2-5 PPCS RRAS SCO2 SGCD SYNE2

Column: mmc1.docx-0-TNNC1
Genes (17): ANO5 CALR3 CTNNA1 FHOD3 FKRP FKTN GJA1 KCNE1 MLYCD NKX2-6 RASA1 SCN10A SLC22A5 TBX20 TCAP TMEM43 ZBTB17

Column: mmc1.docx-0-GLA
Genes (16): ACAD9 CACNA1D CASQ2 CBL FBXO32 FLNC GATA4 GATA5 GLB1 KCNE2 MRPL3 NNT SCN1B SLC25A3 TBX5 TMOD1

Column: mmc1.docx-0-LAMP2
Genes (17): ACADVL CACNA2D1 CAVIN4 FXN GATAD1 GNB2 GNPTAB GYG1 JUP KCNE3 MRPL44 NOS1AP SCN2B SGCG SLC25A4 TGFB3 TTN

Column: mmc1.docx-0-ACTC1
Genes (15): ACTA1 CACNB2 EZR GJA5 GSK3B GUSB ISM2 KCNE5 LAMA4 MRPS22 NOTCH1 SCN3B SOS1 SPRY1 TNNI3K

Column: mmc1.docx-0-TTR
Genes (16): AGK CALM1 COA5 GAA GPD1L HRAS KCNH2 LDB3 MEF2C MTO1 MYPN NPPA SCN4B SOS2 SYNGAP1 TOR1AIP1

Column: mmc1.docx-1-Gene
Genes (15): ACTC1 CSRP3 DES FHL1 FHOD3 GLA KRAS MT-ND1 MYBPC3 MYH7 MYL2 PRKAG2 TNNC1 TNNI3 TPM1

Column: mmc1.docx-2-Gene
Genes (8): FLNC GLA MYBPC3 MYH7 PRKAG2 PTPN11 RBM20 TNNT2

Column: mmc1.docx-3-Gene
Genes (8): CSRP3 FHOD3 FLNC GLA MYBPC3 MYH7 TNNT2 TRIM63
